Paper: PMC9883904
Source: Rummagene, which extracts columns of genes from supplementary tables. Genes are given as human symbols even where the study used another organism, and not in the table's order.

Column: 13148_2023_1426_MOESM2_ESM.xlsx-S3-Table-S3_The_gene_sets_used_in_this_work_for_evaluating_immune_cell_infiltration
Caption: that DNA promoter methylation plays an important role in prognosis and grading of tumors [**2**]  Additional file 2. The supplementary tables in this study
Genes (653): ABAT, ABCA1, ABCB1, ABCD1, ABTB1, ACADM, ACP5, ACTG1, ACTR3, ADA2, ADAM28, ADAM8, ADAMTS12, ADAMTS3, ADGRE1, ADGRE3, ADRM1, AHCYL1, AHCYL2, AHSA1, AIF1, AIM2, AKNA, AKR7A3, AKT3, ALCAM, ALDH1A2, ALDH3A2, ALDH9A1, ALOX15, AMPD2, AMT, ANK1, ANKRD22, ANXA5, APOBEC3A, AQP9, ARHGAP15, ARHGAP25, ARL1, ASB2, ASGR1, ASGR2, ATIC, ATP5F1A, ATP5F1B, ATP5MG, ATP6V1A, ATP6V1B2, AXL, B3GALNT1, B3GALT2, B3GAT1, BACH2, BASP1, BBS12, BCL11B, BCL2, BCL2L1, BCL6, BIRC3, BIRC5, BLK, BRIP1, BST1, BST2, BTN2A2, BTN3A2, BTNL8, C1GALT1C1, C1QB, C1QC, C1orf162, C1orf54, C2CD4A, C2CD4B, C5AR2, C5orf15, CA2, CALD1, CAMTA1, CAPG, CAPZA1, CARD8, CASP5, CBX6, CCDC88A, CCL1, CCL13, CCL14, CCL18, CCL20, CCL21, CCL23, CCL26, CCL3L1, CCL3L3, CCL4, CCL5, CCNA1, CCNB1, CCR2, CCR7, CCR9, CCT6B, CD101, CD109, CD14, CD151, CD180, CD19, CD1D, CD2, CD200, CD207, CD209, CD22, CD27, CD300LB, CD300LF, CD302, CD33, CD36, CD37, CD38, CD3D, CD3E, CD3G, CD4, CD40, CD47, CD48, CD52, CD53, CD59, CD6, CD68, CD69, CD7, CD70, CD72, CD79B, CD83, CD84, CD86, CD8A, CD96, CDA, CDC25C, CDC5L, CDC7, CDH2, CDH3, CDHR1, CDK5, CDK5R1, CEACAM3, CEACAM8, CEBPA, CENPF, CETN3, CFHR3, CFL1, CFP, CHRM3, CHST12, CHST15, CLEC10A, CLEC17A, CLEC1A, CLEC4A, CLEC4C, CLEC5A, CLEC7A, CLEC9A, CLIC2, CLIC3, CLTB, CMA1, CNPY3, CNPY4, CNR1, CNR2, COL23A1, COL4A4, COL5A3, COX7A2L, CPA3, CPM, CR2, CREB1, CREB3L4, CREB5, CRTAM, CRTC2, CRTC3, CRYBB1, CSE1L, CSF1, CSF1R, CSF2, CSF2RA, CSF3R, CSNK2A2, CSRP2, CSTA, CSTB, CTBS, CTPS1, CTSD, CTSG, CTSS, CTSZ, CXCL1, CXCR1, CXCR2, CXCR4, CXCR6, CYBB, CYP27A1, CYP27B1, CYRIA, CYTH1, DAB1, DAB2, DACH1, DAPK1, DAPK2, DAXX, DAZAP2, DBNL, DCAF12, DDX17, DDX55, DEPDC5, DGKH, DHFR, DLC1, DLEU7, DLL4, DNAJC12, DOC2B, DPP4, DPYD, DRC2, DUSP14, DUSP2, DUSP6, DYNLL1, DYRK2, EGR3, EIF1, EIF3M, EIF4A1, ELMOD3, EMP1, EMP3, ENC1, ENG, ENTPD5, ERBB3, ESCO2, ETS1, EVI5, EXO1, EXOC6, F11R, F12, FABP1, FABP5, FADD, FASLG, FBXO30, FCAR, FCGR1A, FCGR2A, FCGR2B, FCGR2C, FCGR3A, FCN1, FCRL1, FCRL2, FCRL3, FCRL5, FCRLA, FERMT3, FES, FFAR2, FGF18, FGF2, FN1, FOSB, FOSL1, FOXP3, FPR1, FPR2, FRAT2, FRMD4A, FST, FSTL1, FTL, FUCA1, FURIN, FUT4, FUT5, FZD2, FZR1, GAB3, GABARAP, GASK1B, GATA2, GATA3, GATM, GBP3, GEMIN6, GFPT2, GIPR, GLS2, GMPR, GNAI1, GNG7, GNLY, GPR137B, GPR18, GPR183, GPR25, GPR27, GPR65, GPRC5C, GPSM3, GPT2, GPX1, GRB2, GREM2, GRIN1, GSTA4, GZMA, GZMH, GZMK, HAL, HAVCR1, HDAC9, HDC, HDGFL2, HELLS, HEY1, HIGD1A, HIVEP2, HK3, HLA-DOB, HLA-DQA1, HLA-DQA2, HLA-E, HNMT, HOXA1, HRH1, HS2ST1, HS3ST1, HSD11B1, HSPA4, HSPA6, HSPB6, HTR2B, HUNK, HVCN1, IARS1, ICAM2, ICAM3, IDH3A, IFT80, IGF1, IGF2, IGFBP5, IGSF6, IKZF1, IL10RB, IL12A, IL17A, IL17C, IL17F, IL17RA, IL17RC, IL17RE, IL18BP, IL21R, IL23A, IL26, IL2RB, IL32, IL3RA, IL4R, IL5RA, ILDR1, INKA2, INPP5F, IRAG2, IRF1, ISM2, ITGA2B, ITGA4, ITGA9, ITGAL, ITGAM, ITGB4, ITIH2, ITK, IVNS1ABP, KANK2, KDM4C, KIF11, KIR2DL1, KIR2DL2, KIR2DL3, KIR2DS1, KIR2DS2, KIR2DS4, KIR2DS5, KIR3DL1, KIR3DL2, KIRREL3, KLHL21, KLHL7, KLRC1, KLRF1, KLRG1, KNTC1, KRT23, KRT80, KRT86, L1CAM, LAIR2, LAMC1, LAMP2, LAMP3, LCK, LCORL, LDB3, LGALS1, LGMN, LILRA5, LILRB5, LIPA, LMNB1, LONRF3, LRP1, LRRC32, LRRC42, LST1, LTC4S, MAGED1, MAK, MAN1B1, MAPK7, MARCKSL1, MARCO, MBP, MC5R, MDH1, METRNL, METTL21A, MFAP3L, MGAM, MICA, MICAL3, MICB, MINPP1, MLST8, MMD, MMP12, MMP15, MMP25, MNDA, MOCOS, MPL, MPZL1, MRC1, MS4A1, MS4A2, MS4A6A, MSRB1, MYL6B, NAA16, NCAM1, NCF1, NCR1, NCR2, NFATC2IP, NIBAN3, NKG7, NME8, NOS2, NOTCH3, NPL, NR4A3, NRP1, NRP2, NUCB2, NUF2, OFD1, OGT, OSBPL1A, P2RX5, P2RY10, P2RY14, PARVG, PDCD1, PDCD1LG2, PDCD6, PDE4B, PDE6C, PDIA4, PDPN, PELO, PHLDA1, PHRF1, PIK3IP1, PILRA, PKD2L2, PLA2G4A, PLAU, PLEK, PNOC, PNPLA6, PORCN, PQBP1, PRC1, PRDX1, PROK2, PRSS23, PSAP, PSAT1, PSMC4, PTGDR2, PTGER2, PTGES2, PTGIR, PTGS2, PTRH2, RAB1A, RAB27B, RAB38, RAE1, RAET1E, RALB, RBMS3, RCSD1, RDX, RETNLB, RETREG1, RGS1, RGS16, RHOA, RNASE2, RNASE3, RNF125, RNF141, RPL37A, RPS24, RPS7, RPS9, RRAGD, RRP12, RTKN2, RUBCN, RYR1, S100A12, S100A4, S100A8, S100A9, SAMSN1, SAV1, SDCBP, SEC14L1, SELE, SELL, SELP, SERTAD2, SH2D6, SH3KBP1, SIGLEC10, SIGLEC5, SIGLEC7, SIGLEC8, SIGLEC9, SIRPA, SIT1, SKAP1, SLA, SLAMF9, SLC15A3, SLC18A2, SLC25A37, SLC35B3, SLC6A4, SLC7A7, SMCO4, SNURF, SP100, SPCS3, SPIB, SPP1, SRA1, ST3GAL6, ST8SIA4, STAB1, STAC, STAP1, STEAP4, SYNM, TACSTD2, TAGAP, TBX21, TCL1A, TEX264, THBD, THUMPD2, TIGIT, TIMM13, TLR8, TMBIM6, TMED2, TMPRSS3, TNFAIP2, TNFRSF10C, TNFRSF17, TNFRSF1A, TNFRSF6B, TNFSF14, TNIP2, TOGARAM2, TRAF1, TRAF3IP2, TRAT1, TREM1, TREM2, TREML1, TREML4, TSLP, TXNIP, TYRO3, UBASH3A, UBD, UPK3A, UPP1, VCAM1, VNN1, VNN2, WNT5B, XPO6, YBX2, ZAP70, ZCCHC2, ZEB2

Column: 13148_2023_1426_MOESM2_ESM.xlsx-S5-Unnamed_1
Caption: that DNA promoter methylation plays an important role in prognosis and grading of tumors [**2**]  Additional file 2. The supplementary tables in this study
Genes (118): ACTA2, ACTG2, ADAM12, ADAM19, AHR, AXL, B2M, BTLA, CCN2, CD160, CD2, CD226, CD244, CD27, CD274, CD28, CD40, CD40LG, CD58, CD70, CD8A, CDH1, CDH5, CLDN3, CLDN4, CLDN7, CNN1, COL4A1, CTLA4, CTPS1, CXCL10, CXCL9, DDX4, FAP, FOXF1, FSTL3, GATA6, GPR146, GZMA, GZMB, HAVCR2, HLA-A, HLA-B, HLA-C, HLA-DMA, HLA-DMB, HLA-DOA, HLA-DOB, HLA-DPA1, HLA-DPB1, HLA-DQA1, HLA-DQA2, HLA-DQB1, HLA-DQB2, HLA-DRA, HLA-DRB1, HLA-DRB5, HLA-E, HLA-F, HSPB1, ICOS, ICOSLG, IFIT1, IFIT2, IFIT3, IFNG, IGFBP3, IRF7, ISG20, LAG3, LAIR1, LGALS9, LOXL2, MX1, MX2, NECTIN3, PDCD1, PDCD1LG2, PRF1, PXDC1, RFLNB, ROR2, RSAD2, SELP, SEMA7A, SH3PXD2A, SLAMF1, SOX17, SOX18, SOX9, TAGLN, TAP1, TAP2, TBX21, TEK, TGFBI, TIGIT, TNFRSF18, TNFRSF25, TNFRSF4, TNFRSF8, TNFRSF9, TNFSF10, TNFSF14, TNFSF15, TNFSF18, TNFSF4, TNFSF8, TNFSF9, TNS1, TPM1, TWIST1, TWIST2, VIM, VSIR, WNT5A, ZEB1, ZEB2
